Gene lists read by software from the paper's tables and supplementary files (Rummagene). Names were converted to human gene symbols, whatever the organism studied; row order is not kept.

Genes (10): TRIM14, TLR7, GAPDH, IRF1, ISG15, IRF3, IFNB1, RIGI, TLR9, IRF7
Column: main.nxml-Table_1-Primers_for_qPCR

Paper: PMC12158611
